Paper: PMC4710704
Source: Rummagene, which extracts columns of genes from supplementary tables. Genes are given as human symbols even where the study used another organism, and not in the table's order.

Column: fpsyt-06-00185.nxml--Gene_name
Caption: In order to further explore gene expression changes from CS exposure a set of 5**1**  Changes in gene expression in comparisons of cigarette smoke extract and unexposed treatments of LTA-stimulated PHNEC from healthy individualsATG16L1CD59CDKN1ACEACAM1GPIIFIH1GUSBIFNAR1IGF2RIRAK1JAK2MAPK1MAPKAPK2MARCONOD2NOTCH2PRKCDSLAMF7STAT3IL20BCL3
Genes (21): ATG16L1, BCL3, CD59, CDKN1A, CEACAM1, GPI, GUSB, IFIH1, IFNAR1, IGF2R, IL20, IRAK1, JAK2, MAPK1, MAPKAPK2, MARCO, NOD2, NOTCH2, PRKCD, SLAMF7, STAT3
